Gene lists read by software from the paper's tables and supplementary files (Rummagene). Names were converted to human gene symbols, whatever the organism studied; row order is not kept.

Genes (7): CCR1, CCR2, TLR1, CXCR3, CD14, CX3CR1, CCR5
Column: IJAD2012-891087.nxml--Subtypes

Paper: PMC3359803
